Paper: PMC11279521
Source: Rummagene, which extracts columns of genes from supplementary tables. Genes are given as human symbols even where the study used another organism, and not in the table's order.

Column: pharmaceutics-16-00892.nxml-Table_2-Formulation
Genes (5): ATP5PF F3 F5 F7 F8

Column: pharmaceutics-16-00892.nxml-Table_4-Formulation
Genes (6): ATP5PF F2 F3 F5 F7 F8
